Paper: PMC12096787 (part 1 of 2)
Source: Rummagene, which extracts columns of genes from supplementary tables. Genes are given as human symbols even where the study used another organism, and not in the table's order.

Column: 13073_2025_1477_MOESM5_ESM.xlsx-Targetable_ClinVar_variants-HGNC_symbol; 13073_2025_1477_MOESM5_ESM.xlsx-Targetable_ClinVar_variants-HGNC_ID
Genes (2110): GABRG2, OPHN1, AHSG, MACF1, TRRAP, MPDU1, SUZ12, MEF2C, ADD3, GCDH, GPC3, HEPHL1, PRUNE1, RAB18, SIN3A, FANCA, SUFU, CUL7, HACE1, ALDH4A1, UBE3A, KLHL41, TTC5, PSMC3, ADK, TP73, NUP37, WDR37, TOGARAM1, KCNA2, QRSL1, CRPPA, ALDOA, IRX5, SCAPER, FZD2, LMNA, PIGS, COL12A1, TXNRD2, TRAPPC6B, CHRNE, PPP1CB, CIT, SGMS2, ATRX, GGPS1, NDUFS8, MTRFR, JAG2, ATP5F1A, SRCAP, CDKN1C, NDUFA6, IGBP1, PEX13, RORA, SFXN4, ARNT2, ATP2A1, PNKP, PRSS12, OAT, HEXB, MMAB, EXOSC8, HERC1, ANKRD17, VAMP1, GLUL, KCNN3, UBA5, EMX2, NEK1, DIP2B, CLTC, EXOSC2, DTYMK, ELOVL4, FANCL, TKT, DEPDC5, ABCD4, MOGS, ATM, PIGH, TOP3A, CYP27B1, GLRB, ARFGEF1, CTNS, IARS1, VPS16, DSTYK, DDC, PPP1R15B, CHRNA2, C2orf69, SLC9A7, MARS2, UGP2, GLB1, CPE, CLPP, BICD2, CLP1, STAG2, GTF2E2, PMPCB, TTC8, C12orf57, RPS28, SH3TC2, KPTN, GCSH, OTC, POU1F1, GNPTAB, BBS7, TNPO3, DDX6, AK1, ZC3H14, EEF1A2, STN1, RTN4IP1, TK2, PDGFRB, ALX3, ASCC1, USP9X, STEEP1, MED13L, CTNNB1, SLC6A19, ATL1, NDUFAF8, HK1, HLCS, ORC1, ZEB2, COPB2, UBE3B, TRIP13, RAB23, PEX26, FGD4, TWIST2, RBL2, GCH1, MAP3K7, SUMF1, OXR1, NUP188, SLC25A12, LINGO1, MAPRE2, SPAG17, IQSEC2, CTSF, ZBTB11, RAX, PIGC, ABCC8, ASS1, MTHFS, TBCD, DKC1, YY1AP1, AHDC1, AASS, ATP1A2, CACNA1H, YARS1, NR3C2, PIK3C2A, GLUD1, ANO10, ROGDI, GFER, SEC61A1, MOCS2, ATCAY, IFIH1, AMPD2, MRPS22, MED27, EXOSC5, MFSD8, PGAP2, CERT1, SLC12A2, SC5D, ARX, STUB1, TGFBR2, TNFRSF11B, GAN, KDM1A, GABRA2, PET100, FKBP14, KMT2C, NBAS, ARSB, DEGS1, ACTA2, TRAPPC12, THRB, DAG1, SRD5A3, DOLK, TAT, MYO18B, DCDC2, TSFM, FXR1, CASQ2, ASAH1, SATB1, BBS5, TRMT5, MESD, CEP104, IL1RN, MAPKAPK5, SMC3, MACROD2, TUFM, WFS1, PIDD1, KDM6A, AUTS2, TP53RK, MEGF10, PTS, COLGALT1, CNOT1, TPO, AP1B1, SCN3A, UGDH, ALG1, TDP2, DNM1L, PIEZO1, MMACHC, DARS1, CHD7, SLC1A1, JARID2, ACTB, MT-ATP6, TBC1D23, CYFIP2, ANKLE2, RBFOX1, PCCA, NFIX, TUBB2A, NDUFS1, ATP5MK, BMP4, DBT, WNT5A, STAC3, FOXF1, RAPSN, IDH2, TMEM165, BCAS3, TIMM50, DOCK3, TFG, KCNJ16, RAD51, PCDH12, PLPBP, MED25, FOXJ1, PPOX, BUB1B, USP7, PRPS1, GALNT2, MED12L, GNPAT, PLAA, SMS, ATIC, CHD1, DLG3, SLC25A26, DHX16, GDAP1, SOX6, MADD, IGF1R, SMARCB1, CPA6, PCGF2, GON7, ATP1A3, CAD, TPP1, MCCC2, NARS2, SLX4, NDUFA13, BLTP1, LYRM4, GRIN2A, SOX4, RNF220, GLI3, MMP13, COX20, MSL3, AFG3L2, HADHA, ANKRD11, CLDN19, KDM6B, SLC6A17, DOCK7, NDUFS4, EXTL3, FANCF, ATP5PO, MLYCD, SUOX, KCNQ5, CWC27, FGFR1, TMEM222, GLDC, MRPS34, PARN, COX5A, HRAS, CLCNKA, PSPH, EXT2, NUBPL, NUP85, KLHL15, MPDZ, SEMA3E, GPX4, EIF2B1, ALDH6A1, PEX16, FNIP1, PAM16, ETFDH, ASNS, SLC12A6, PLK4, CLN8, WT1, ATN1, SDHB, ALG11, NAPB, CEP135, TSHB, PAK1, GJB1, EIF2S3, MTO1, STXBP1, TNNT1, ETHE1, SPAST, SBDS, RNF113A, TMEM70, ARID1B, PTPN23, PRKDC, ACY1, ARHGAP35, TBCK, GORAB, MMADHC, GAMT, GOSR2, NUP214, KMT5B, FBXO28, ALG13, CFAP418, KCNN2, BBS2, TUBB, LARS2, PAX1, RAD51C, TARS1, AGO2, VMA21, CDH2, ASXL1, VPS4A, SKI, CRBN, RERE, DDOST, CACNA1C, MYH9, LAS1L, ST3GAL3, HTT, COG4, BPTF, ITPR1, RAD50, RIMS2, RALGAPB, POMGNT2, RTEL1, FKTN, BSND, SIAH1, RPL26, KCNC3, VPS13B, SHROOM4, HSD17B4, CDK8, CCDC88C, KCNA1, KATNB1, SPEN, CKAP2L, MAT1A, MED12, EIF2B2, SPRED2, CRAT, TRAPPC11, NAA10, NRROS, NACC1, ANAPC1, TPRKB, KIDINS220, SLC52A3, PIGM, GNB5, GMPPA, SLC52A2, FOXG1, ACER3, NPHP1, ERCC6, LRAT, PEX5, VAC14, CTDP1, CLN5, DEAF1, LAMP2, DVL3, COASY, KIF4A, MYSM1, CACNA1E, TRAK1, DDHD1, DNM1, WARS2, GLIS3, CHMP1A, HSPD1, NANS, KCNJ6, INSR, XPA, P3H1, SCUBE3, G6PD, NCAPD2, DDX59, PDE2A, CUL4B, KMT2A, BICRA, PIEZO2, HDAC4, HAAO, FUT8, PSAT1, COQ4, IFT52, PIGK, LIG4, PRR12, BBS4, GABRA5, FAM20C, ITPA, PRRX1, ACTL6B, SATB2, NEU1, GDI1, UBR7, LHX3, PTCHD1, CELF2, SAMD9L, OPA1, MTOR, AP1S1, SYT14, FGF12, DMPK, BBS1, NFIB, ACO2, EFL1, CDCA7, IFT81, CDK19, MKS1, RNF170, PMS2, TMEM260, NRXN1, BBS9, SAMHD1, KCNK18, CCDC47, TCF4, PHIP, LRPPRC, RBBP8, CEP290, FOXP1, CDC42BPB, TNPO2, CA8, IL6ST, CHSY1, HIVEP2, EFTUD2, ZNF335, DNMT3A, SYNE1, EXOSC3, SASS6, PGK1, H4C11, TIMM8A, GABRB2, NDUFA11, LARP7, HOXB1, SCO2, PAH, NSDHL, DNAJC6, ERCC4, TENM3, TBC1D2B, EHMT1, COX7B, CENPE, CCDC174, TREX1, WDR26, EXOC2, PLOD1, THOC2, TMEM107, RARB, TASP1, CHD3, BTD, PUS7, NDP, CTNNA2, BCKDHB, RAF1, NPRL2, VPS37A, ABHD16A, SOX5, RALGAPA1, TUBB4A, HNRNPH1, COL18A1, PC, POLG, TINF2, CHKB, PACS1, NXN, TRIT1, CREBBP, MTMR14, PTEN, PLEKHG2, TRMT1, PET117, UNC45B, PRKD1, PIGA, GRIA2, PRKAR1B, MYL1, TRPV6, CEP85L, CLCNKB, HGSNAT, ACOX1, SLC25A42, CCDC32, SARS2, GATB, MCCC1, TGIF1, VPS45, UROC1, SLC22A5, TRIO, ARHGAP31, PRRT2, ESCO2, CNTNAP2, TDP1, ACTA1, PYCR2, PPP2R5D, FRMPD4, PIGV, RPS23, PGAP3, VMA12, CDH11, NDUFA1, NDUFS7, TGFB3, TRAPPC14, ADSL, IFT54, LZTR1, DYRK1A, KIF3B, B3GALT6, SQSTM1, GRIN2B, GABBR2, METTL5, NDUFAF3, BCKDK, C1QBP, WAC, TRMT10A, ASPM, KCNB1, PSAP, B4GAT1, CERS1, SMPD4, MED23, ZNF423, CEP152, B3GLCT, FARS2, HPDL, FH, POU3F3, NDUFB3, KCNJ11, VAX1, VARS1, IFT56, SIX3, NTRK1, MT-CO1, KCNT2, PMP22, GNAQ, SLC25A4, PMM2, PIGY, CSPP1, DLAT, XRCC4, DPAGT1, PUS1, UFC1, SAMD9, TLK2, LIPT2, ZIC2, BCS1L, RAC3, KARS1, SURF1, ERCC3, EPM2A, NEB, GRID2, SET, SNAP29, GSX2, NUDT2, PBX1, TRPM6, SEMA6B, SAR1B, GFPT1, KLHL40, THAP11, HEATR3, FBN1, OGT, ARMC9, SF3B4, COLEC10, ZNF711, PNPLA2, PIGO, NDUFA12, SLC9A1, CDK13, NTNG2, TBC1D24, MDH2, ZNFX1, KDELR2, ATR, GABRA1, NDUFS3, CDK10, PCNA, SPOP, RHOBTB2, MANBA, TRAPPC9, TG, MAPK1, CWF19L1, DPYD, PCK1, TOR1AIP1, SCYL2, PIGB, PROC, DDHD2, FOXP3, PTCH2, CPAP, MECP2, GPI, PAX8, CEP55, NECAP1, SH3PXD2B, DUOXA2, DOCK8, ATP6AP1, NDUFA9, L2HGDH, HPS6, PTPN11, ALG12, MEGF8, YY1, HMGCL, PCDH19, COA7, ACBD5, OCRL, MED13, FRRS1L, PRMT7, COG8, TECR, TUBGCP2, GAD1, RAB3GAP1, DHDDS, POLRMT, RHOA, NAGS, SARS1, PHF8, TFAP2A, CPSF3, KATNIP, CC2D2A, DLD, IGF2, EMG1, ACADS, PLP1, INTS1, YME1L1, RARS2, UBAP1, CACNB4, PEPD, SLC25A19, CLCN2, SMOC1, POLA1, SMARCC2, ALDH5A1, ATP2A2, USP27X, FBXL3, TRIP4, LMAN2L, RET, NDUFAF5, IFT57, ELAC2, PPP1R12A, GJC2, HERC2, BIN1, COXFA4, FLAD1, TMEM94, PPP2R1A, SPECC1L, CDC42, DVL1, MRPS14, RDH11, SCARB2, POLR3K, ALMS1, COG5, SLC25A1, MCPH1, H1-4, CDON, GEMIN5, IYD, FAT1, SMARCA2, PAX6, TUBA1A, HADH, CLN3, BRIP1, GTPBP2, ABCD1, NCAPG2, AGTPBP1, WDR73, ETFB, TANC2, BRPF1, THOC6, MTRR, WRAP53, MAGEL2, TSEN15, GATAD2B, DALRD3, XYLT2, FMR1, VMA22, ERCC8, FREM1, GRN, SLC35A1, TTC19, GTF2H5, DONSON, BLM, EBP, CARS2, ISCA2, WNT1, RCBTB1, ARSL, RXYLT1, GPT2, PITX3, PEX6, VPS13D, LNPK, TRIM8, AKT3, IL1RAPL1, AMACR, CTCF, SNX14, ASTN2, DMXL2, LARGE1, CDK5, PPP2CA, TIMMDC1, DNAJC5, SLC5A7, GRIN1, COX15, LARS1, SLC16A2, CDT1, BBS12, WDR81, ARID2, COG7, LDHD, NDUFB8, PDSS1, CBS, WASF1, MTFMT, COX10, KCNK9, ABCC9, PDHX, LRRK1, SLC46A1, CYB5R3, KAT5, UBR1, CLN6, SLC6A5, NR2F1, SIL1, SDHD, NFE2L2, RAI1, ERF, GDF11, C9orf72, CYP27A1, PRKN, TCTN1, NAGA, PDE6D, RAB3GAP2, SOBP, MBD5, TUBB3, KAT6A, KIF5A, SETD1A, SLC18A2, RRAS2, OBSL1, AIMP1, HNRNPH2, COQ9, CORO1A, SETD2, POFUT1, ATP2B3, IFT172, MAST1, NHS, WDR45, FRMD4A, ZNF142, SCO1, ABHD5, CLDN16, CSMD1, STRA6, LBR, ZMYND11, TACO1, IKBKG, RIT1, FIBP, WWOX, LMNB2, ATG5, RPS26, ZDHHC9, MFSD2A, COA6, AP1S2, AAAS, SPTBN4, VAMP2, SLC5A6, LRRC32, ERCC6L2, SLC44A1, AARS2, FLVCR2, FDFT1, SLC1A4, SLC39A8, FAM149B1, PLA2G6, CEP63, SOS2, SLC13A5, NFU1, EML1, RBM28, GK, B9D2, KCTD7, TXN2, CHST14, CLPB, EGR2, PEX2, ACTG1, EPG5, NUP133, OGDH, FANCB, KIF7, NEMF, GFAP, ACADM, ALG14, GRIP1, UNC45A, TMEM67, TMEM237, TAFAZZIN, TAF2, HCFC1, BCORL1, PPIL1, BBIP1, SPARC, ARFGEF2, TGFB1, CRLF1, ABAT, MBOAT7, PUS3, ABL1, MED17, LAMA1, UQCRB, SLC39A13, ZC4H2, AFG2B, SMG9, NECTIN1, IDS, SPTBN2, SPRED1, FA2H, GNB2, SON, IER3IP1, RORB, TAOK1, ARF1, ALDH18A1, NSUN2, FBXO11, ATP5MC3, SUPT16H, FAM111A, GRM1, QDPR, WBP11, GFM2, BRWD3, NEFL, POLR3B, COL6A3, ACADSB, CNOT3, TANGO2, CTC1, STX1B, WDPCP, NFKB2, KMT2B, TPRN, TTI2, PAFAH1B1, TMEM53, NEXMIF, STAMBP, DPM1, ASXL2, RRM2B, SYT2, LAMC3, IGF1, CTSD, PHF21A, ACOX2, PIGQ, AGA, DHTKD1, SLC17A5, ALG2, AFF4, SLC2A1, TRPS1, DDX11, SLC7A7, PPM1D, CPLANE1, IBA57, HMOX1, EN1, PURA, STAT2, PTRH2, TCTN2, LZTFL1, GRM7, DYM, CSNK2A1, FBXO31, CNNM2, LAMB1, SCN1A, RMND1, PQBP1, NHLRC1, ASL, APTX, FLVCR1, MSMO1, SPEG, KIF2A, RNASET2, THAP1, SETD5, NDUFV1, WDR4, SHMT2, MCM3AP, TUBB2B, MMP21, RYR1, NDUFB9, BMPR1B, NDUFC2, ZBTB24, H4C3, CACNA1A, FBN2, ASH1L, AP4E1, MYOD1, LMBRD2, SEPSECS, PSMG2, CRIPT, TCF12, SMARCAL1, LRP2, PEX11B, CRADD, DNA2, CHRNA4, COL2A1, SOX3, CFL2, POU4F1, C19orf12, CEP120, PNPLA6, KIF11, TBX2, TOE1, FGFR3, SMARCD1, ENTPD1, KYNU, BSCL2, TH, PCCB, LONP1, SPINK5, SLC10A7, APC2, CCNK, KCNQ2, TRNT1, GLS, PIGF, AARS1, IQSEC1, VPS33B, NSD1, TELO2, AFF2, SRPX2, CFAP43, DDX3X, DYNC1I2, EIF2B5, YRDC, CPT1A, OTX2, CLCN7, COG6, CASK, SDHAF1, DYNC2I2, BOLA3, SETD1B, POMK, DYNC1H1, KANSL1, SIK1, SRP54, PDCD10, SOD1, PIK3CA, PIGW, PDHA1, ZBTB20, IDUA, PTF1A, OPA3, FKRP, FMN2, NDUFS6, BCL11B, PNP, ATP13A2, AIMP2, HEXA, FGFR2, PTPRT, DHFR, BTK, NKAP, NCAPD3, LYSET, ZFYVE26, GBA2, ADAR, TMEM240, CACNA1D, TET3, GLRA1, ZSWIM6, TRIP12, AMT, PACS2, DNAJC19, LIAS, ATP8A2, TRAPPC4, DHCR7, BRF1, AVPR2, IFT27, SLC16A1, ARL13B, BCKDHA, MFF, EIF2AK2, COQ8A, GRIK2, ARSA, UQCC2, CIC, MAOA, COL6A1, PARS2, VPS11, LEMD2, NKX2-1, FGD1, NDUFAF1, ARCN1, TCTN3, BRAT1, ADAMTS2, NSMCE3, CYP26B1, UCHL1, MICU1, PPP1R21, COL6A2, ADAM22, SLC1A2, RAB11B, CDC40, TBL1XR1, HUWE1, TRAPPC2L, SCYL1, GPSM2, DPP6, UQCC3, MYO7A, CDC45, COA3, GM2A, RIC1, EIF4A3, AP4B1, ITGA7, MINPP1, CARS1, FANCI, RANBP2, EPB41L1, PRKACB, SCN11A, QRICH1, SMPD1, SGPL1, MLC1, SCN4A, GCK, MOCS1, NFIA, TSEN2, HELLS, SGCE, SOS1, YWHAG, PORCN, GUF1, TMEM106B, ECM1, WDR62, CHRND, RALA, GOT2, SKIC3, CHD8, TUBG1, SETBP1, TRIM71, DIS3L2, POR, ASPA, NADK2, DLG4, PCLO, RNPC3, TFE3, MIPEP, CLCN4, UQCRC2, FZD3, HNMT, CA2, MT-CO2, COL4A2, COA8, FANCG, FIG4, SLC1A3, JAM3, RAB39B, COL1A1, EARS2, B4GALNT1, RPL10, HARS1, ZNF407, RNF168, COL27A1, PIGT, CPLX1, LGI4, ITCH, MCM4, PEX1, NSF, HS2ST1, NCAPH, PTCH1, PLCB3, PRORP, SLC4A4, NIN, ANAPC7, SLC9A6, RMP64, KMT2D, MRE11, COG1, DHCR24, GATA6, GLE1, FOXRED1, RBM10, SNRPB, DPM3, FXYD2, CAMK2A, CHST3, LYRM7, CACNA2D2, DCAF17, MTHFR, STIL, KRIT1, PHC1, ALDH1A3, H3-3B, RBMX, SNAP25, TBCE, HSD17B10, TRAIP, SLC5A5, NIPBL, CNTN2, PDSS2, MPI, FAM50A, TKFC, PGAP1, ACAD9, LGI1, NFASC, SLC37A4, PISD, KNSTRN, GBA1, ALS2, ELP1, TRIM32, BRAF, COPB1, FDXR, GBE1, CUX1, PCYT2, PEX10, POLR2A, KCNT1, COQ7, CD96, FASTKD2, CYC1, NDST1, NTRK2, PIK3R1, PITRM1, ABCA2, SPG21, COLEC11, ZNF462, ASXL3, ATP6V1B2, CSTB, TMEM63A, MYCN, MTMR2, FOXP2, COX6B1, RPGRIP1L, MGME1, ZMYM2, ECHS1, NDUFB11, YIF1B, KLHL7, STAG1, WDR45B, AFF3, KCNQ3, MAP3K20, GRIA3, ALG6, WNT3, HMGB3, MPC1, MCOLN1, NDUFB10, STIM1, TBC1D7, CHD4, DSE, NF1, LMBRD1, PEX19, NDUFAF2, SMO, INPP5E, MORC2, RIMS1, TRIM37, SFTPC, KDM5C, HNRNPK, FGF3, SMC1A, CSNK2B, MPV17, ZNF526, FAR1, SDCCAG8, PIBF1, EPHB4, CNPY3, AGPS, SZT2, ANO3, SCN2A, PRX, PEX3, FLNB, MTPAP, GNS, PTPRQ, EXOSC9, GNPTG, CDC6, EXOC7, DICER1, PGM1, AP2M1, SOX2, CISD2, NGLY1, XK, DCC, PPT1, P4HTM, TRIM2, NDUFAF4, DOCK6, IRF2BPL, CHD2, NONO, ZNF292, TMX2, FLCN, ARID1A, SLC25A15, HECW2, HDAC8, MYRF, POLR3A, MRPL3, CRB2, SMG8, G6PC3, KMT2E, CDKL5, GPC4, FAH, SLC30A9, DPYS, RFT1, TMCO1, ST3GAL5, SMAD2, OCLN, ERMARD, RPS19, GLI2, NHP2, CEP83, THG1L, NUS1, VPS53, CNKSR2, PI4KA, AUH, B3GALNT2, ERLIN2, NLGN3, LINS1, CBL, PHOX2B, SMARCE1, TMEM38B, AP3B2, MTR, NBEA, DARS2, SYT1, WIPI2, IVD, YAP1, SYNGAP1, RSRC1, LYST, SYP, PNPO, FBXW11, NDUFS2, GMNN, PIGN, TCN2, CHRNB2, NDUFA10, POMGNT1, P4HB, DNM2, TPM3, RNASEH2C, PRICKLE2, BAP1, RNASEH2A, PAK3, SCN8A, SLC39A14, FRMD7, ATG7, PLCB1, SMAD6, KCNJ10, OFD1, TNIK, DDR2, PHGDH, NDUFA2, RPL35A, ARL6, UBTF, ZBTB7A, CSNK1E, COX16, MYO1H, ATP7A, MASP1, PLEC, COL4A1, TPP2, CNTNAP1, FCSK, PRKCG, PUM1, PUF60, ERLIN1, NOTCH1, PEX12, STT3A, ANKH, NPC2, CACNA1B, COA5, ADPRS, TMEM216, ASPNAT, KIF14, CCDC8, NSUN3, PEX14, ATP6V0A2, ODC1, STX1A, CPS1, SCN1B, GDF1, TECPR2, ADNP, NADSYN1, RNASEH2B, CYP3A4, TAF6, CYP2U1, POP1, ALG8, ROR2, EIF2B4, EMC10, SHANK2, SHOC2, LIPT1, MAP2K1, PIGL, DCPS, SLC33A1, SNX27, ACP5, WLS, PCDH15, TBX1, HTRA2, EDC3, EIF5A, NALCN, GUSB, JAM2, SERPINI1, SLC25A46, SERAC1, SYNJ1, EMC1, RELN, EBF3, XYLT1, HIBCH, RBPJ, SPTBN1, HEPACAM, GARS1, SLC6A3, B3GAT3, DNMT3B, ADGRG1, CPT2, SELENOI, SLC6A1, OTUD6B, SHANK3, ALG3, KAT8, FUCA1, CACNG2, SLC35A2, HNRNPU, SLC35A3, TSC2, CCND2, CDK6, MYO5A, NAXE, TMEM138, SGSH, CAPN15, PIK3CD, MAP2K2, AGK, CACNA1G, KCNMA1, KDM4B, ABCB7, TAF13, PIGG, NRAS, TFAM, WDR35, PEX7, PREPL, EIF2AK3, ZPR1, LSM11, KAT6B, PANK2, RUSC2, PCNT, SACS, FAT4, SDHA, COL1A2, NAA15, UNC80, KNL1, STX11, SLC2A2, VIPAS39, WNT4, PPP3CA, PYCR1, HIKESHI, GLYCTK, BBS10, RPIA, SPG11, ADARB1, IFT74, DUOX2, MMAA, SUMF2, KIRREL3, VDR, IPO8, CENPF, GALT, DLL4, KCNH1, MICOS13, AP1G1, KCNC1, FTO, UBE2A, TUSC3, NDE1, TBR1, PLOD3, GSPT2, PRKRA, BRCA1, FREM2, NT5C2, FTCD, PNPT1, GALE, MGP, ETFA, MRPS7, UNC13A, SMARCA4, MPLKIP, POLR1C, FOLR1, STX3, MEIS2, KDM3B, FARSA, AHI1, SELENON, UPF3B, VPS41, ADCY5, TDO2, BCHE, STRADA, MAP1B, CDK5RAP2, TET2, PCBD1, RIN2, MAF, DPM2, FRAS1, GPAA1, NLGN4X, CUX2, AGPAT2, TERT, GNAS, ALDH3A2, POMT1, TRIP11, CIB2, NEUROD2, USP18, VRK1, ATP5F1D, EIF2B3, RNF125, GNAO1, THRA, GALC, BMPER, VPS33A, TSHR, COX8A, EDEM3, ELP2, CAMTA1, PIGP, SPTAN1, DHX30, MKKS, EGF, TSC1, PDE4D, SOX10, SIK3, POLR3GL, NUP107, QARS1, VLDLR, CSGALNACT1, PDHB, DPF2, HOXA1, TNFRSF11A, SMARCD2, RTTN, UFM1, UQCRFS1, NDUFV2, OGDHL, PRODH, IREB2, NSD2, TPK1, SLC19A3, SUCLG1, EFHC1, FITM2, TPM2, DPYSL5, CAMK2B, SOX11, METTL23, SYN1, EXOSC1, PIK3R2, LMNB1, DYNC2I1, REPS1, MAN1B1, ISCA1, GABRB3, GATM, DMD, SP7, TP53, SLC25A20, FUZ, ACAT1, ATP1A1, TUBGCP4, TUBGCP6, HAX1, NDUFA8, CCBE1, NKX6-2, TNRC6B, CHAMP1, TOR1A, TAB2, GNB1, MAN2C1, MMUT, EOGT, ERGIC1, ATP6V1A, UBE4A, C2CD3, SUCLA2, GRIA4, AP4S1, AP4M1, CEP57, CA5A, TBC1D20, RUBCN, LAMB2, BCL11A, ZMIZ1, CHRNA1, SOX9, NPRL3, DDB1, SLC35C1, ZNF699, PRDM13, TSEN54, FTSJ1, TSPAN7, EDNRB, B4GALT7, SLC25A24, EFNB1, PHACTR1, AR, HPRT1, L1CAM, POGZ, MSTO1, FERRY3, JAG1, ATAD3A, CNOT2, RINT1, SPR, MAPK8IP3, FBXL4, KIAA0586, ARG1, MPZ, HPD, RARS1, EED, LTBP1, MAG, BMP1, VPS50, CTNND1, PAX7, CCDC22, NPC1, ERCC1, GABRB1, IFT140, PHKG2, WDFY3, HESX1, ZNHIT3, PGM3, RNF13, ORC6, OSGEP, TNR, TWIST1, LAMA2, TRMT10C, TENT5A, TAF1, AMER1, PHF6, MAB21L1, KCNK4, RYR2, TIMM22, CTBP1, ERCC5, DCHS1, KIFBP, GTPBP3, FANCE, PTDSS1, AFG2A, SLC12A5, RIPK1, SMAD4, DLL1, LAGE3, KY, TMEM231, NMNAT1, MECR, ARHGEF2, TSEN34, MAB21L2, B9D1, INPP5K, DHPS, SSR4, DHX37, IARS2, INTU, MRPS2, MCEE, EIF3F, EZH2, D2HGDH, TMTC3, UMPS, ACSL4, MRAS, GRIN2D, GNE, SLC12A1, MNX1, ZNF148, KIF5C, GMPPB, GPR88, DLX3, ERCC2, POMT2, HYCC1, GEMIN4, ATP6AP2, AP3B1, ALKBH8, ZBTB18, ZIC1, STT3B, RAC1, CC2D1A, UQCRQ, CEP41, PRICKLE1, ALB, BCOR, NHLRC2, TARS2, SLC6A8, TMEM218, NR4A2, CCDC88A, PIGU, SVBP, KIAA0753, ACTN2, AIFM1, RPGRIP1, CLCN3, SLC6A9, PDE10A, EPRS1, MRM2, COX14, GFM1, ADAT3, NDUFAF6, NARS1, ARV1, ALDH7A1, KRAS, CSF1R, WASHC4, RPS6KA3, ARHGEF9, FLNA, NAGLU, GJA1, COL3A1, TWNK, KCND3, BCAP31, NEDD4L, SHH, HCN1, SLC45A1, ORC4, LSS, MID1, SLC25A22, MAN2B1, DCX, RAD21, KIF1A, COX4I1, FANCC, NAA20, MN1, MGAT2, ALG9, DENND5A, EP300
